Paper: PMC7613404 (part 2 of 2)
Gene lists read by software from the paper's tables and supplementary files (Rummagene). Names were converted to human gene symbols, whatever the organism studied; row order is not kept.

Column: 41589_2022_1047_MOESM5_ESM.xlsx-Sheet1-Common_translationally_regulated_genes_following_both_CID661578_and_cercosporamide_treatment_in_PANC-1_cells
Caption: of 270 hypertranslated and 99 hypotranslated mRNAs that were shared between treatments (Supplementary Data 1–**3**)  Commonly translationally regulated genes between CID661578 and cercosporamide
Genes (256): ACADM, ACSL4, ADAM9, AIMP1, ALKBH8, ANKRD49, ANP32E, ANXA1, AP3M2, ARL13B, ARL14EP, ASAH2, ASAH2B, ATAD1, ATOSA, ATXN3, AZIN1, BCAT1, BICRAL, BIRC2, BIRC3, BLZF1, C11orf58, CAPN7, CAPZA2, CASP3, CCNC, CCNE2, CCNT2, CCPG1, CD164, CD58, CD69, CDC50A, CDC73, CENPK, CENPU, CEP290, CEP57, CHORDC1, CLDND1, CLGN, CLIC4, CLIP4, CLPX, CMAS, COPS2, CRLF3, CWC22, CXCL8, DAAM1, DCAF13, DCPH1, DCUN1D1, DCUN1D4, DDX1, DEK, DIS3, DNAJB9, DNTTIP2, DUS4L, DYNLT3, ECHDC1, ECT2, EIF3E, EIF4A2, EIF5, ELL2, EMB, EMC2, ENPP4, ERI1, ETS1, FBXO11, FEM1C, FKBP3, FKBP7, FLRT3, FOXN2, FRMD6, FUBP3, GABPA, GLMN, GNPDA2, GTF2H2C, HAT1, HBP1, HK2, HMGN5, HMMR, HSD17B12, HSPA13, IBTK, ICE2, IFNGR1, IFRD1, IFT56, INSIG2, ITGAV, IVNS1ABP, JRKL, KIAA1586, KLHL4, KPNA5, KYAT3, LARP7, LEO1, LIN9, LRATD2, LRRC40, MAK16, MAP9, MBNL2, MCTP1, MFSD1, MOSPD1, MRE11, MRPL1, MSH2, MYNN, N4BP2L2, NBN, NIFK, NMD3, NMI, NOC3L, NOL8, NOP58, NT5C3A, NUCB2, NUDCD1, NUF2, OARD1, ODF2L, ODR4, ORC3, ORC4, OTUD6B, PARPBP, PCNP, PDCD10, PIBF1, PIGK, PIGN, PJA2, PLOD2, PLS1, PNPLA8, POLK, PRELID3B, PRIMPOL, PRKAA1, PRMT3, PRPF40A, PTX3, RAB18, RAB23, RAD51AP1, RAP2C, RASSF3, RB1, RBM7, RBM8A, RECQL, RIGI, RIMKLB, RND3, RNF13, RPAP3, RSL24D1, RSRC1, SCAMP1, SCFD1, SCOC, SEC63, SEMA3E, SEPTIN7, SGCE, SHOC2, SKIL, SLC30A1, SLC7A11, SLCO1B3, SLK, SMC6, SMPDL3A, SNAPC1, SNX14, STAG2, STK38L, STX7, STXBP3, SYCP2, TAF1A, TAX1BP1, TBC1D15, TBC1D23, TBC1D8B, TBK1, TCEAL9, TENT2, TFPI, THNSL1, THOC1, TM9SF3, TMA16, TMED7, TMEM267, TMEM41B, TMEM47, TMEM87B, TMTC3, TNFAIP8, TRHDE, TRMT11, TRMT1L, TRPA1, TRPC1, TRPS1, TRUB1, TTC33, TTK, U2SURP, UACA, UBXN4, UCHL5, UFL1, UGGT2, UPRT, USO1, USP15, USP8, VAMP4, VAMP7, VEZT, VPS26A, VRK1, WASHC4, WBP4, WDR75, XRCC4, ZBED5, ZDHHC13, ZFAND1, ZFAND6, ZFP14, ZMPSTE24, ZNF146, ZNF260, ZNF567, ZNF569, ZNF644, ZNF670, ZNG1B, ZRANB2, ZWILCH

Column: 41589_2022_1047_MOESM5_ESM.xlsx-Sheet1-Unnamed_2
Caption: of 270 hypertranslated and 99 hypotranslated mRNAs that were shared between treatments (Supplementary Data 1–**3**)  Commonly translationally regulated genes between CID661578 and cercosporamide
Genes (73): ADCY3, ADCY9, ARHGAP17, ARHGEF17, ATXN1L, BAZ2A, C21orf58, CANT1, CCDC85B, CEP250, CHD8, CSNK2A2, EPN1, FAM20C, FTH1, FURIN, GAS2L1, GID8, GRAMD1A, HYAL2, IP6K1, ITPK1, KMT2A, MAST2, MT-ATP6, MT-ATP8, MT-CO1, MT-CO2, MT-CO3, MT-CYB, MT-ND1, MT-ND2, MT-ND3, MT-ND4, MT-ND4L, MT-ND5, MT-ND6, NACC2, NEU3, NICOL1, NR4A2, NT5DC2, NUAK1, ODC1, POMGNT1, POMZP3, PPP6R2, PTPRA, RXYLT1, SBF1, SCAI, SEMA3F, SLC25A10, SLC66A2, SLC7A6, SPINDOC, ST3GAL4, TMEM164, TPST1, TRIM26, TSC22D4, TSPAN17, TUBB8, TUBB8B, TYSND1, UBE2S, UBTD1, UCK1, UNC119, URB1, ZNF142, ZNF530, ZZEF1

Column: 41589_2022_1047_MOESM3_ESM.xlsx-cercosporamide_transcription-identifier
Caption: Anota2seq results for cercosporamide versus DMSO
Genes (12): ARL4C, CCDC117, CXCL1, EDN1, G0S2, GLG1, HEG1, OSR2, PRKDC, SPTBN1, TM4SF1, TOR1AIP2

Column: 41589_2022_1047_MOESM3_ESM.xlsx-cercosporamide_buffered-identifier
Caption: Anota2seq results for cercosporamide versus DMSO
Genes (65): ABCA1, ADGRA3, ADORA2B, APOBEC3F, ARHGAP11B, ARID1B, ATP6V1H, BPTF, BRD8, C6orf62, CATSPER1, CNTRL, DNTTIP1, ELP1, ERC1, FMC1, GOLGA1, IL32, IQGAP1, KIAA0040, KLHL11, LAYN, LRP6, MEX3C, MTRES1, MYEOV, N4BP1, NOTCH2NLA, NOTCH2NLR, NUP153, ODF2, OTUB2, PABPC3, PALLD, PARP4, PHF2, PHF21A, PRKX, RMI1, RPL39, RSRP1, RTF1, RUMY2, S100A2, S100A3, SAA1, SAV1, SIK2, SLF2, STX18, SYNE2, SYNM, TMEM209, TMEM234, TMEM265, TMEM92, XPC, YTHDC1, ZBTB44, ZFYVE9, ZKSCAN1, ZNF331, ZNF555, ZNF562, ZNF652

Column: 41589_2022_1047_MOESM4_ESM.xlsx-CID_translationally_regulated-identifier
Caption: Anota2seq results for CID661578 versus DMSO
Genes (460): ABCA3, ACADM, ACSL4, ADAM9, ADAMTS15, ADCY3, ADCY9, AIMP1, AK4, ALKBH8, ANGEL1, ANKLE2, ANKRD10, ANKRD49, ANP32E, ANXA1, AP1AR, AP3M2, ARHGAP17, ARHGEF17, ARL13B, ARL14EP, ARL5B, ARLN, ASAH2, ASAH2B, ATAD1, ATF2, ATF7IP, ATOSA, ATXN1L, ATXN3, AZIN1, BAP1, BAZ2A, BBIP1, BCAT1, BICRAL, BIRC2, BIRC3, BLZF1, BNIP3, BPGM, BRMS1L, C11orf58, C21orf58, C2CD2L, CANT1, CAPN7, CAPZA2, CASP3, CASZ1, CBX2, CCDC126, CCDC59, CCDC85B, CCDC90B, CCNC, CCNE2, CCNF, CCNT2, CCPG1, CD164, CD58, CD69, CDC25A, CDC50A, CDC73, CELSR1, CENPK, CENPU, CEP250, CEP290, CEP57, CHD8, CHORDC1, CHST12, CIART, CLDND1, CLGN, CLIC4, CLIP4, CLPX, CMAS, CNIH3, COMMD8, COPS2, CPLANE2, CREM, CRLF3, CSGALNACT2, CSNK2A2, CWC22, CXCL8, DAAM1, DAW1, DCAF13, DCBLD1, DCPH1, DCUN1D1, DCUN1D4, DDX1, DEK, DFFB, DIS3, DNAJB9, DNTTIP2, DUS4L, DYNC1I1, DYNC2LI1, DYNLT3, ECHDC1, ECM1, ECT2, EIF3E, EIF4A2, EIF5, ELL2, EMB, EMC2, ENPP4, EPHB4, EPN1, ERH, ERI1, ERN1, ESCO1, ETS1, FAM171A1, FAM20C, FBXL18, FBXO11, FBXO44, FEM1C, FKBP3, FKBP7, FLRT3, FOXL1, FOXN2, FOXRED2, FRMD6, FTH1, FUBP3, FURIN, GABPA, GAS2L1, GID8, GLMN, GNPDA2, GPR39, GPRC5C, GRAMD1A, GRPEL2, GTF2H2C, GTF3C2, HAP1, HAT1, HBP1, HHEX, HIGD1A, HK2, HMGN5, HMMR, HOXA1, HSD17B12, HSPA13, HSPA1A, HSPA2, HSPBAP1, HYAL2, IBTK, ICE2, IFNGR1, IFRD1, IFT56, INPP4A, INSIG2, IP6K1, ITGAV, ITPK1, ITPR1, IVNS1ABP, JRKL, KATNBL1, KDELR1, KDM3A, KEAP1, KIAA1586, KIAA2013, KIF18B, KLHL4, KMT2A, KPNA5, KRCC1, KYAT3, LARP7, LARS2, LEO1, LIN9, LMBRD2, LRATD2, LRRC40, LYPLA1, MACIR, MAK16, MAP9, MAPK3, MAST2, MBNL2, MCTP1, MDC1, MFSD1, MGA, MOSMO, MOSPD1, MRE11, MRPL1, MSH2, MT-ATP6, MT-ATP8, MT-CO1, MT-CO2, MT-CO3, MT-CYB, MT-ND1, MT-ND2, MT-ND3, MT-ND4, MT-ND4L, MT-ND5, MT-ND6, MTMR4, MYNN, N4BP2L2, NACC2, NBN, NDUFAF2, NEU3, NICOL1, NIFK, NLRX1, NMD3, NMI, NOC3L, NOL8, NOP58, NR4A2, NT5C3A, NT5DC2, NUAK1, NUCB2, NUDCD1, NUF2, OARD1, ODC1, ODF2L, ODR4, ORC1, ORC3, ORC4, OTUB2, OTUD6B, PAIP2, PALM2AKAP2, PARD3, PARPBP, PCNP, PDCD10, PDK1, PHF2, PHOSPHO2, PIBF1, PIGK, PIGN, PJA2, PLEKHF2, PLOD2, PLS1, PMAIP1, PNPLA8, POLK, POLR3A, POMGNT1, POMZP3, POP1, PPP6R2, PRELID3B, PREX1, PRIMPOL, PRKAA1, PRMT3, PRPF40A, PTPRA, PTX3, RAB18, RAB23, RAD51AP1, RAP2C, RASSF3, RASSF8, RB1, RBBP8, RBM7, RBM8A, RECQL, RIGI, RIMKLB, RMDN2, RNASEK, RND3, RNF13, RNF2, RPAP3, RSL24D1, RSRC1, RXYLT1, SACK1D, SBF1, SCAI, SCAMP1, SCFD1, SCOC, SEC63, SEMA3E, SEMA3F, SEPTIN7, SF1, SGCE, SHOC2, SIPA1L3, SKIL, SLC25A10, SLC25A6, SLC30A1, SLC61A1, SLC66A2, SLC7A11, SLC7A6, SLC9D1, SLCO1B3, SLK, SMC6, SMPDL3A, SNAPC1, SNX10, SNX14, SPAG16, SPG7, SPINDOC, SRP9, ST3GAL4, STAG2, STK38L, STUB1, STX7, STXBP3, SUMO1, SUOX, SYCP2, TAF1A, TAX1BP1, TBC1D15, TBC1D23, TBC1D8B, TBK1, TCEAL9, TENT2, TFPI, THNSL1, THOC1, TICRR, TM9SF3, TMA16, TMED7, TMEM115, TMEM164, TMEM267, TMEM41B, TMEM47, TMEM50A, TMEM87B, TMTC3, TNFAIP8, TPD52, TPST1, TRHDE, TRIM26, TRMT11, TRMT1L, TRPA1, TRPC1, TRPS1, TRUB1, TSC22D4, TSPAN17, TTC33, TTC7A, TTK, TUBB4B, TUBB8, TUBB8B, TUBE1, TXNIP, TYRO3, TYSND1, U2SURP, UACA, UBE2S, UBTD1, UBXN4, UCHL5, UCK1, UFL1, UFM1, UGGT2, UNC119, UNC93B1, UPF1, UPRT, URB1, USO1, USP15, USP8, VAMP4, VAMP7, VEZT, VPS26A, VRK1, WASHC4, WBP4, WDR75, WWP2, XRCC4, ZBED1, ZBED5, ZCCHC9, ZDHHC13, ZFAND1, ZFAND6, ZFP14, ZMPSTE24, ZNF12, ZNF142, ZNF146, ZNF260, ZNF292, ZNF530, ZNF567, ZNF569, ZNF629, ZNF641, ZNF644, ZNF670, ZNG1A, ZNG1B, ZNG1E, ZRANB2, ZSCAN16, ZWILCH, ZZEF1

Column: 41589_2022_1047_MOESM4_ESM.xlsx-CID_transcriptionally_regulated-identifier
Caption: Anota2seq results for CID661578 versus DMSO
Genes (28): ANGPTL4, ARRDC3, BTG1, CDCA8, CHAC1, CREBRF, CYP1B1, DDIT3, DDIT4, DEPP1, DUSP1, DUSP5, ERRFI1, FAM120B, GDF15, HSPA1B, HSPA8, JMJD1C, MRPL44, NUPR1, RGS2, SESN2, SKP2, SLC2A1, SMG8, TRIB3, TRNP1, ZC3HAV1
